Paper: PMC8710689
Gene lists read by software from the paper's tables and supplementary files (Rummagene). Names were converted to human gene symbols, whatever the organism studied; row order is not kept.

Column: fgene-12-768140.nxml--Biomarker
Caption: were significantly associated with CEMIP expression and immune checkpoints in BC. As listed in **Table 1**  Expression correlations of CEMIP with biomarkers of immune cells and immune checkpointsCD19CD79ACD8ACD8BNOS2IRF5PTGS2CD163VSIG4MS4A4ACEACAM8ITGAMCCR7PDCD1 (PD1)CD274(PD-L1)CTLA4
Genes (14): CCR7, CD163, CD19, CD79A, CD8A, CD8B, CEACAM8, CTLA4, IRF5, ITGAM, MS4A4A, NOS2, PTGS2, VSIG4
